Paper: PMC9318041
Source: Rummagene, which extracts columns of genes from supplementary tables. Genes are given as human symbols even where the study used another organism, and not in the table's order.

Column: ijms-23-07694.nxml--Genes
Caption: 2−△△Ct method [44]. The specific primer sequences for all the genes are listed in **Table 4**  Primer sequences used in RT-qPCRTNF-αIL-1βIL-6iNOSCOX-2MCP-1HO-1GAPDH
Genes (5): CCL2 IL6 GAPDH HMOX1 PTGS2
